Paper: PMC10012572
Gene lists read by software from the paper's tables and supplementary files (Rummagene). Names were converted to human gene symbols, whatever the organism studied; row order is not kept.

Column: 12014_2023_Article_9401.nxml--Gene_name
Caption: We further analyzed the urine proteome of cohort **2**  Literature analysis of thirty-nine validated urinary biomarkersMMP7CAPSST6GAL1PEBP1ENPEPTMEM132AEPS8L2HLA-DRB1SERPINA1FGASLC9A3R1BST1CDH16CEACAM8NUDT5PCDHA4ACVR2BSFRP4SPINT1SPINT2CD55SLC10A3SPARCICAM2PVRACANCDH2ORM2CD33AXLSLC39A14CDHR5GINM1RNF150NRXN3CILPANTXR1NAMPTCLEC7A
Genes (39): ACAN ACVR2B ANTXR1 AXL BST1 CAPS CD33 CD55 CDH16 CDH2 CDHR5 CEACAM8 CILP CLEC7A ENPEP EPS8L2 FGA GINM1 HLA-DRB1 ICAM2 MMP7 NAMPT NHERF1 NRXN3 NUDT5 ORM2 PCDHA4 PEBP1 PVR RNF150 SERPINA1 SFRP4 SLC10A3 SLC39A14 SPARC SPINT1 SPINT2 ST6GAL1 TMEM132A
